Paper: PMC10281746
Source: Rummagene, which extracts columns of genes from supplementary tables. Genes are given as human symbols even where the study used another organism, and not in the table's order.

Column: supplementary_information_asadollahi_r2_ddad048.pdf-1-Unnamed_0
Caption: one patient with EE, all harboring de novo SCN2A (NM_021007.2) pathogenic variants (Fig. 1A, **Supplementary Material, Table S1**)  Click here for additional data file
Genes (10): RPS4Y1 H4C3 DCT KDR GK5 BCAT1 ISG15 IFI27 TTR MYC

Column: supplementary_information_asadollahi_r2_ddad048.pdf-2-Unnamed_0
Caption: one patient with EE, all harboring de novo SCN2A (NM_021007.2) pathogenic variants (Fig. 1A, **Supplementary Material, Table S1**)  Click here for additional data file
Genes (10): SST LGALS1 S100B COL1A1 PENK PTN CXCL14 COL3A1 SFRP2 COL1A2

Column: supplementary_information_asadollahi_r2_ddad048.pdf-3-Unnamed_0
Caption: one patient with EE, all harboring de novo SCN2A (NM_021007.2) pathogenic variants (Fig. 1A, **Supplementary Material, Table S1**)  Click here for additional data file
Genes (10): NTRK2 FGFBP2 CKB TUBA1B DLK1 H3-3A FXYD6 CIRBP TFPI2 RPL4

Column: supplementary_information_asadollahi_r2_ddad048.pdf-4-Unnamed_0
Caption: one patient with EE, all harboring de novo SCN2A (NM_021007.2) pathogenic variants (Fig. 1A, **Supplementary Material, Table S1**)  Click here for additional data file
Genes (10): COL3A1 MGP COL1A2 SST CXCL14 IGF1 CD81 COL1A1 S100A11 PENK

Column: supplementary_information_asadollahi_r2_ddad048.pdf-5-Unnamed_0
Caption: one patient with EE, all harboring de novo SCN2A (NM_021007.2) pathogenic variants (Fig. 1A, **Supplementary Material, Table S1**)  Click here for additional data file
Genes (10): PEG3 CCDC80 APCDD1 PRSS56 TTR TFPI2 DLK1 RGCC TRPM3 RSPO3

Column: supplementary_information_asadollahi_r2_ddad048.pdf-6-Unnamed_0
Caption: one patient with EE, all harboring de novo SCN2A (NM_021007.2) pathogenic variants (Fig. 1A, **Supplementary Material, Table S1**)  Click here for additional data file
Genes (10): DBI SST LGALS1 COL1A1 SFRP2 S100B MGP COL1A2 VCAN COL3A1

Column: supplementary_information_asadollahi_r2_ddad048.pdf-7-Unnamed_0
Caption: one patient with EE, all harboring de novo SCN2A (NM_021007.2) pathogenic variants (Fig. 1A, **Supplementary Material, Table S1**)  Click here for additional data file
Genes (10): NEUROD6 FOXG1 TUBA1A SYNE2 CRYAB HOPX FABP7 CSRP2 RTN1 DCX

Column: supplementary_information_asadollahi_r2_ddad048.pdf-8-Unnamed_0
Caption: one patient with EE, all harboring de novo SCN2A (NM_021007.2) pathogenic variants (Fig. 1A, **Supplementary Material, Table S1**)  Click here for additional data file
Genes (10): ZIC1 COL1A1 COL6A3 DCN SST NR2F1 COL3A1 COL1A2 LUM FRZB

Column: supplementary_information_asadollahi_r2_ddad048.pdf-9-Unnamed_0
Caption: one patient with EE, all harboring de novo SCN2A (NM_021007.2) pathogenic variants (Fig. 1A, **Supplementary Material, Table S1**)  Click here for additional data file
Genes (10): MLLT11 SOX4 DCX RPS4Y1 NEUROD2 BCL11A H4C3 NFIB CKB MEIS2

Column: supplementary_information_asadollahi_r2_ddad048.pdf-10-Unnamed_0
Caption: one patient with EE, all harboring de novo SCN2A (NM_021007.2) pathogenic variants (Fig. 1A, **Supplementary Material, Table S1**)  Click here for additional data file
Genes (10): COL3A1 LGALS1 PTN COL1A2 PEG10 SST CLU SPARCL1 COL1A1 DLK1

Column: supplementary_information_asadollahi_r2_ddad048.pdf-13-Antibody
Caption: one patient with EE, all harboring de novo SCN2A (NM_021007.2) pathogenic variants (Fig. 1A, **Supplementary Material, Table S1**)  Click here for additional data file
Genes (8): BCL11B GFAP TUBB3 NANOG PAX6 SLC17A6 SOX2 MAP2

Column: supplementary_information_asadollahi_r2_ddad048.pdf-14-Gene
Caption: one patient with EE, all harboring de novo SCN2A (NM_021007.2) pathogenic variants (Fig. 1A, **Supplementary Material, Table S1**)  Click here for additional data file
Genes (18): SCN2A GAPDH SYP GFAP SOX2 MAPT MAP2 PAX6 BCL11B TUBB3 GAD1 BSN DLG4 NES TBR1 SLC17A6 POU5F1 NANOG

Column: supplementary_information_asadollahi_r2_ddad048.pdf-14-Protein
Caption: one patient with EE, all harboring de novo SCN2A (NM_021007.2) pathogenic variants (Fig. 1A, **Supplementary Material, Table S1**)  Click here for additional data file
Genes (14): SLC17A6 GFAP TUBB3 NANOG SOX2 POU5F1 GAPDH MAP2 BCL11B TBR1 MAPT SCN2A DLG4 PAX6

Column: supplementary_table_s7_r2_ddad048.xlsx-Oxidative_phosphorylation_Pt_1-Gene_Symbol
Caption: (z-score −2.8), in neurons of Pt.3 (ID) (Fig. 5C, Supplementary Material, Tables S3 and **S7**)  Click here for additional data file
Genes (31): NDUFA13 MT-CO2 COX7B MT-CYB ATP5MC3 NDUFAB1 ATP5F1A MT-ND2 MT-CO3 UQCRC1 UQCRB MT-ND1 MT-ATP6 NDUFS4 NDUFV2 NDUFB3 NDUFS1 NDUFB5 NDUFA3 NDUFB1 ATP5F1B ATP5PO COX6A1 ATP5ME ATP5PF NDUFA12 ATP5F1E MT-ND4L NDUFS3 NDUFB6 UQCR10

Column: supplementary_table_s7_r2_ddad048.xlsx-Neuropro_role_THOP1_in_AD_Pt_1-Gene_Symbol
Caption: (z-score −2.8), in neurons of Pt.3 (ID) (Fig. 5C, Supplementary Material, Tables S3 and **S7**)  Click here for additional data file
Genes (9): MME HLA-B PRKAR2A MASP1 SST HLA-C MAPT GNRH1 HTRA1

Column: supplementary_table_s7_r2_ddad048.xlsx-Cholesterol_biosynthesis_Pt_3-Gene_Symbol
Caption: (z-score −2.8), in neurons of Pt.3 (ID) (Fig. 5C, Supplementary Material, Tables S3 and **S7**)  Click here for additional data file
Genes (8): SQLE IDI1 HMGCS1 MSMO1 FDPS HMGCR ACAT2 CYP51A1

Column: supplementary_table_s7_r2_ddad048.xlsx-Synaptogenesis_Pt_4-Gene_Symbol
Caption: (z-score −2.8), in neurons of Pt.3 (ID) (Fig. 5C, Supplementary Material, Tables S3 and **S7**)  Click here for additional data file
Genes (48): ARPC1A PIK3R3 SHC3 NAP1L1 SYT11 RASGRP1 RAB3A EFNB2 MAP1B EPHA5 SHF CLASP2 CAMK4 AFDN GRB2 ADCY1 MAPT PRKAR2B PRKAG2 CTNNB1 EPHA4 NTRK2 CAMK2B GRIN2B PAFAH1B1 WASF1 AP2A2 TLN1 VAMP2 EFNB3 CDH2 GRIA2 SNAP25 SYT14 CADM1 KALRN CALM3 MARCKS GRIA3 NRXN1 DAB1 STXBP1 KRAS CDH11 HSPA8 SYT1 AP2B1 SNCB

Column: supplementary_table_s7_r2_ddad048.xlsx-Synaptic_LTP_Pt_4-Gene_Symbol
Caption: (z-score −2.8), in neurons of Pt.3 (ID) (Fig. 5C, Supplementary Material, Tables S3 and **S7**)  Click here for additional data file
Genes (16): PRKAG2 CAMK2B KRAS GRIN2B CALM3 PPP1R14C PDIA3 ADCY1 PLCB1 PPP3CB PRKCA GRIA3 PRKAR2B GRIA2 PRKCB CAMK4

Column: supplementary_table_s7_r2_ddad048.xlsx-Calcium_signaling_Pt_4-Gene_Symbol
Caption: (z-score −2.8), in neurons of Pt.3 (ID) (Fig. 5C, Supplementary Material, Tables S3 and **S7**)  Click here for additional data file
Genes (17): TPM4 ACTA2 PRKAR2B CACNA1A TPM2 GRIN2B GRIA2 MEF2C RCAN1 HDAC9 GRIA3 CALM3 CAMK4 CAMK2B CALR PPP3CB PRKAG2

Column: supplementary_table_s7_r2_ddad048.xlsx-Sumoylation_KDM3B_--Gene_Symbol
Caption: (z-score −2.8), in neurons of Pt.3 (ID) (Fig. 5C, Supplementary Material, Tables S3 and **S7**)  Click here for additional data file
Genes (17): FOS RHOJ RHOQ MAPK8 SUMO3 ZEB1 HDAC2 RAN MAPK10 SUMO1 UBE2I RHOC SUMO2 RND2 TDG RHOU RAC3

Column: supplementary_table_s7_r2_ddad048.xlsx-JAK-Stat_KDM3B_--Gene_Symbol
Caption: (z-score −2.8), in neurons of Pt.3 (ID) (Fig. 5C, Supplementary Material, Tables S3 and **S7**)  Click here for additional data file
Genes (14): MAP2K2 AKT3 STAT3 RRAS STAT2 CEBPB SHC1 CDKN1A GRB2 FOS PIK3R1 JAK1 STAT1 SOCS2
